Paper: PMC9630807
Source: Rummagene, which extracts columns of genes from supplementary tables. Genes are given as human symbols even where the study used another organism, and not in the table's order.

Column: 12014_2022_9374_MOESM2_ESM.docx-0-Gene_symbol
Caption: Additional file 2: Table S1. Interaction analyses between BTBD7_hsa_circ_0000563 and 7 proteins Table S2. Baseline characteristics of the subjects undergoing western blot
Genes (7): ARG1, CTSD, PCCA, RPS27A, UBA52, UBB, UBC
